Paper: PMC5478429
Source: Rummagene, which extracts columns of genes from supplementary tables. Genes are given as human symbols even where the study used another organism, and not in the table's order.

Column: v1.xml-Table_I-Target_gene
Genes (30): ADAM28, ADRA2B, ARHGEF1, ARL5A, ASTL, B4GALT1, BTLA, C11orf24, CD48, CDC42SE2, CDH22, CHD7, CLIC4, CTNNB1, CTSH, CTSK, CXXC5, CYTH1, CYTH4, ELOVL5, EML4, GCM1, GPBP1, GPR160, GRB2, HCRTR1, HERPUD2, HES1, IL40, SHISAL2A

Column: v1.xml-Table_I-Target_gene_1
Genes (30): HLA-DOB, HNRNPC, ICOSLG, IFNGR2, IL17C, IL21R, IL4R, IRF4, IRF8, ISG20, ITPKB, ITSN2, JARID2, LAPTM5, LPGAT1, LY9, MALT1, MAP3K8, MKNK2, MOB3A, MS4A1, NEB, OPA1, PER1, PLEKHG1, PPP1R2, PRDM2, RALGPS2, RASL11A, RGS2

Column: v1.xml-Table_I-Target_gene_2
Genes (30): RPL21, RPS11, RPS14, RUNX3, SCAF11, SEC62, SGMS1, SHOC2, SIK1, SLAMF1, SLC38A1, SNX9, SWAP70, SYPL1, TAGAP, TMC8, TMPRSS13, TNRC6B, TOM1, TPCN2, TRAF5, TRIM69, TSC22D2, TSSK3, USP12, USP7, WBP11, WIPF1, ZDHHC14, ZNF34

Column: v1.xml-Table_II-Downregulated_genes_in_pre-B_ALL_patients_Upregulated_after_treatment
Genes (16): AP3B1, BIRC3, CHD7, ERF, FASTKD5, GRB2, ISG20, PRXL2C, PTPN2, RAD51B, RBM33, RSPH1, TAGAP, ZFP36L1, ZMYM2, ZNHIT3

Column: v1.xml-Table_II-Unnamed_2
Genes (16): ADCY9, BRI3BP, CBX4, CCND2, CDC42BPA, CXXC1, DAD1, DNMT3A, GCLC, GRIN1, P3H1, PCBP3, STK32C, TBC1D16, TIA1, TYRO3
